Paper: PMC7851923
Gene lists read by software from the paper's tables and supplementary files (Rummagene). Names were converted to human gene symbols, whatever the organism studied; row order is not kept.

Column: 13046_2021_1857_MOESM2_ESM.xlsx-UP_Cancer_Vs_Normal-Associated_gene_name
Caption: differentially expressed lncRNAs by using lncRNA microaaray. Among the lncRNAs tested in our microarray, 46**2**  Additional file 2: Dataset 1. Differentially expressed genes in the microarray
Genes (168): ACAD9 ACE2 ADAM15 ADAM9 AFAP1 ALG3 APLP2 APTX ARL6IP6 ARRB2 ASH2L ATF7IP2 ATP5MC1 BRI3BP BRPF3 BTG1 BUD23 C16orf46 CCNG1 CERS2 CHD1L CHD7 CHIT1 CLDN14 CLK1 CMPK1 CNOT10 COX17 CRNN CSNK1A1 CYP3A5 DLGAP1 DNAAF4 DNASE1L2 DPY19L4 DYNLRB2 EEF1E1 EFNA1 ELFN1 ERO1A FAM120A FDPS FEZF1 FKBP4 FNTA FOXK2 FOXN3 FREM2 GAB2 GATA2 GNPDA2 GPATCH2L GRK6 H2BC18 HEATR5A HIF1A HOXA1 HOXA13 IQSEC3 IQUB IRF6 ITPRIPL2 KCTD13 KDM4C KPNA1 KRT72 KSR2 LDHA LMO7 LRRC75A LY6K LYZ MARCKSL1 MATR3 MCMDC2 MOB2 MSTO1 MYNN N4BP2L2 NAXD NEK6 NIFK NOL10 NR2C2 NR4A1 NREP NRP1 PAXBP1 PDGFRB PDX1 PFDN5 PIGT PITPNA POC1B PPFIA1 PPFIBP1 PPP1R14B PPP1R2 PPWD1 PRKG1 PRKRA PRPF39 PSMD1 RAB5A RASA2 RBM5 RBMX RHNO1 RHOA RNF26 SAE1 SCFD1 SEC31A SELENOW SELL SERPINH1 SETD5 SH3BP1 SH3PXD2A SHC3 SHMT2 SLC12A2 SLC26A9 SLC30A8 SLC33A1 SLC3A2 SLC9A7 SNAP25 SNAPIN SNX17 SORD SPOPL SPTBN1 STAB2 STIM1 SUGCT SV2C TARS1 TBCA TBXAS1 TECR TEKT4 THAP9 THBD TKT TMEM132D TMEM147 TPD52L2 TRPM2 TTC19 TTC39A TTLL3 UBE2V1 UPRT UST VAMP7 VCL VRK2 WDR11 WDR13 WDR4 YWHAZ ZBTB37 ZFPM2 ZNF337 ZNF346 ZRANB2 ZYX

Column: 13046_2021_1857_MOESM2_ESM.xlsx-Down_Cancer_Vs_Normal-Associated_gene_name
Caption: differentially expressed lncRNAs by using lncRNA microaaray. Among the lncRNAs tested in our microarray, 46**2**  Additional file 2: Dataset 1. Differentially expressed genes in the microarray
Genes (276): ABHD15 ACER3 ACSM6 ADAMTS9 ADH1A ADH4 ADH5 AGAP1 AHI1 AKAP1 ALDH1L1 APP ARAP2 ARHGAP15 ARHGAP44 ARIH1 ASCC3 ASIC2 ATF6 ATOSA ATP13A3 ATP5MG ATXN3 B3GNT8 BDNF BMP8A BRINP3 BUD13 CA2 CA7 CAMTA1 CASP12 CCAR2 CCDC13 CCND2 CCNJ CCRL2 CD164 CD24 CDKN2B CEBPA CEP295 CFAP65 CFAP70 CKMT1B CLCA4 CLCF1 CLTC CMIP CNN3 CNPY2 COQ9 COX11 COXFA4L3 CP CPT1B CPVL CROT CTTNBP2NL CYP2U1 DAAM2 DCST1 DDOST DGCR2 DGUOK DHRS12 DIO3 DIP2A DMAC2L DMXL1 DNMBP DOCK7 DPP10 DR1 DTD2 DTNB DYNC1LI2 ECE1 EDIL3 EIF2AK3 EMSY EPCAM EPS15 ESAM EXD2 EXOSC10 EYA4 EZR FAM13B FAM174B FARP1 FHIP1A FLVCR2 FLYWCH1 FMC1-LUC7L2 FN3KRP FOXA1 FOXP1 FSTL5 FZD10 GFER GFOD2 GLIS3 GLTP GRM3 H2AZ1 H3C8 HAS2 HECW2 HERPUD2 HEXA HID1 HMGN3 HNF1B HOXD1 HSD11B2 HTR4 ID2 IL16 IL1RAPL1 IL6R IPPK ITGA9 ITPRID2 IWS1 JMJD1C KANSL1 KBTBD11 KCNJ2 KCNMA1 KDM7A KDM8 KHDRBS2 KLHL6 KLRD1 KMT2E KRT39 LBX2 LDHB LDLRAD4 LEPR LHFPL3 LPP LRRC52 LSS LYPD1 MAMDC2 MARVELD3 MASP1 MAZ MBP METTL17 MLLT6 MMP25 MRPL49 MTMR3 MUC20 MUC5B MVP MXD1 MYO1E NAV1 NCAPD2 NDUFAF6 NEURL1 NINJ2 NUP214 OGG1 OR2A42 OSBPL1A PAPLN PAPOLA PARG PARP11 PCDH15 PDCD6IP PDE4D PDPK1 PEX26 PFN2 PIK3CA PLCH1 PLEKHM3 PLXDC2 PNPO POU5F1 PPM1F PPM1L PRKAG2 PRKAG3 PRKAR2A PRR5L PSMD6 PSMF1 PTP4A1 PTPN21 PTPRK RAD51 RAD9B RBMS3 RERE RERG RGL4 RGMB RHOXF2B RNF11 RNF186 RORA RPH3AL RRS1 SATB2 SBF2 SCAND3 SCD SCOC SEMA3B SEMA6A SENP5 SIN3A SLC22A23 SLC22A4 SLC22A5 SLC25A24 SLC30A4 SLC6A15 SMARCC1 SMG6 SMIM2 SMIM5 SMN1 SMURF1 SNCAIP SNRK SNX6 SPINT1 SPOPL SPTBN1 STEAP4 STN1 SYNM SYT10 SZT2 TAL1 TAOK1 TAT TBC1D14 TBC1D8 TCP11L1 THAP7 TIPARP TMEM161B TMEM220 TMEM44 TMEM98 TNFRSF14 TOX TP53I13 TPM1 TRIM36 TRPV1 TSC22D1 TTC23 TTC39A TXLNB TXNDC12 UBR5 UBTF UFD1 USP49 VPS13A XKR6 XYLT1 ZFP90 ZIC4 ZNF280D ZNF536
